Gene lists read by software from the paper's tables and supplementary files (Rummagene). Names were converted to human gene symbols, whatever the organism studied; row order is not kept.

Genes (447): ACOT11 ADAD1 ADAM19 ADD3 ADORA3 ADSS1 AGAP1 AGPAT4 AKR1C3 ALDH1A2 ALDH2 ALDH4A1 ANTXR2 APOC1 APOE AQP9 ARHGAP24 ARHGAP42 ARHGAP8 ARHGDIB ARHGEF28 ARID5B ARMC5 ARPC2 ARRB2 ATL1 ATP1B1 ATP1B2 ATP5F1B ATP9A AURKA AURKB B2M B3GAT1 BACE1 BCAN BHLHE41 BIN2 BLNK BNC2 BPGM C12orf42 C15orf62 C17orf100 C1QA C1QB C1QC C1orf21 C3 C3orf52 C6orf62 CADM1 CAMK4 CAPG CARD10 CARD16 CAVIN1 CCL20 CCL23 CCNI2 CCR2 CD101 CD200 CD226 CD27 CD3D CD4 CD40LG CD74 CD9 CDC42 CDC42EP1 CDHR1 CDHR3 CDNF CDS1 CEP170B CERS6 CFAP97D2 CHI3L2 CIMAP2 CLMN CMC1 CNR2 COL6A1 CPED1 CRACR2B CRBN CREM CSF1R CST7 CTBP2 CTTNBP2 CX3CR1 CXADR CXCL16 CXCR1 CXCR2 DAB2 DDX17 DGKK DKK3 DMRTA1 DNAI2 DNAJB1 DOK4 DPP4 DTL DYNLT3 E2F7 EBI3 ECT2 EDA2R EEF1A1 EEF2 EFNA5 EGFL6 EGR3 ENC1 EPB41L4A EPHA1 EPHA4 EPHX4 ERBB2 ERN2 ETV7 EVL FAM110B FAM110C FAM209B FBXO2 FCGR3A FCMR FCN1 FCRL3 FGD4 FGFBP2 FGR FRRS1 FRY FXYD2 FYB1 FYN GAS7 GATA6 GATM GBGT1 GBP4 GFAP GHSR GIMAP4 GIMAP7 GLB1L2 GLB1L3 GLIPR1 GLIS1 GLUL GNB3 GNG2 GOLGA6L9 GOLGA7B GOLGA8A GOLGA8B GPAT3 GPER1 GPR141 GPR153 GPR25 GPR63 GSTK1 GTSE1 H1-3 H1-4 H1-5 H2AC14 H4C13 HAL HAMP HASPIN HAVCR1 HBA1 HBA2 HBB HCLS1 HGD HKDC1 HLF HMGB3 HOXA9 HOXB8 HSPA6 HSPA8 HSPE1 HTRA1 IFNL1 IFT140 IFT70A IGF1 IGFBP6 IKZF2 IL12A IL16 IL1B IL2 IL2RA IL6R IL7 IL7R IL9R INPP4B INSR ISG20 ITGA1 ITGA4 ITGAD ITGAM ITGB1 ITGB2 ITLN1 ITM2B ITM2C JAG2 JAML KCTD12 KIF19 KIF23 KIFC3 KIR2DL3 KIR2DL4 KLF4 KLF7 KLHDC9 KLHL4 KLRC1 KLRF1 KLRG1 KRT72 KRT73 KRT85 KRT86 L1CAM LCNL1 LGALS1 LGR6 LILRB1 LIM2 LIN7A LIPC LIPT2 LITAF LMNA LMNB1 LOC400499 LPAR3 LPAR6 LRFN4 LRGUK LRP1 LRP5 LYAR LYST MAGI3 MAP3K21 MCEMP1 MCM10 MEGF11 MELK MFSD2A MLC1 MPP2 MPZL3 MS4A1 MSR1 MYO1E MYO1H MYO3B NABP1 NATD1 NCAPG NCF4 NEIL3 NFE2 NKG7 NME8 NOL3 NPDC1 NPM2 NPTXR NUDC OGN OLR1 OR4D1 OSBPL5 OTOF OXNAD1 P2RX6 P2RY12 P3H3 PAG1 PAGE5 PARP8 PATJ PCDH1 PDGFD PDGFRB PGGHG PGLYRP2 PHLDA1 PHLDA3 PIK3R3 PIP5KL1 PJVK PLAC8 PLEK PLEKHG5 PLEKHH2 PLIN2 PLP2 PPP2R5C PRKCH PROK2 PRR5L PRRG4 PRSS23 PRSS3 PSD3 PTGDS PTPRM PYHIN1 PZP RAD51AP1 RAP1GAP2 RAPGEF5 RASGRF2 RASSF8 RBM11 RCAN3 RCBTB2 RESF1 RFPL2 RIPOR2 ROPN1L RPL3 RPLP0 RPS24 RPS26 RPS6KA2 RRAGD RTL8B RUNX2 S100A11 S100A12 S100A6 S100A8 S100A9 S1PR1 S1PR5 SAMD3 SCIN SCML4 SCN8A SCX SDC4 SELL SERPINE2 SETBP1 SETD7 SGCD SH2D1B SHISA2 SHTN1 SIGLEC8 SLAMF1 SLC16A10 SLC1A3 SLC1A7 SLC2A5 SLC40A1 SLC4A3 SLCO2B1 SLCO4C1 SNX9 SOAT2 SOX13 SPATA24 SPHK1 SPINK2 SPINT1 SPINT2 SPMIP8 SPNS2 SPP1 SPRED1 SPRY1 SPRY2 SRGAP3 STAB1 STIL SUSD3 SYCP3 SYNE1 TBC1D8B TEDDM1 TENM1 TGFBI TIMP2 TK1 TKTL1 TLCD5 TLN2 TLR3 TM4SF19 TMEM200A TMEM52B TMEM63A TMIGD3 TNNC1 TNS2 TOB1 TOP2A TPX2 TRAT1 TREM2 TRPV3 TSHZ3 TSPYL1 TTC3 UBE2F UPP1 USP43 UTS2 VANGL2 VASH1 VCAM1 VCAN VCL VIT VNN1 VSIG2 VSIG4 VWDE XPNPEP2 ZEB2 ZFP69B ZNF256 ZNF709 ZSCAN18
Column: mmc2.xlsx-WM_CD8_TRM_vs_B_CD8_TEMRA-original; mmc2.xlsx-WM_CD8_TRM_vs_B_CD8_TEMRA-ensembl_gene_id

Genes (454): ACOT11 ADAD1 ADAM19 ADD3 ADORA3 ADSS1 AGAP1 AGPAT4 AKR1C3 ALDH1A2 ALDH2 ALDH4A1 ANTXR2 APOC1 APOE AQP9 ARHGAP24 ARHGAP42 ARHGAP8 ARHGDIB ARHGEF28 ARID5B ARMC5 ARPC2 ARRB2 ATL1 ATP1B1 ATP1B2 ATP5F1B ATP9A AURKA AURKB B2M B3GAT1 BACE1 BCAN BHLHE41 BIN2 BLNK BNC2 BPGM C12orf42 C15orf62 C17orf100 C1QA C1QB C1QC C1orf21 C3 C3orf52 C6orf62 CADM1 CAMK4 CAPG CARD10 CARD16 CAVIN1 CCL20 CCL23 CCNI2 CCR2 CD101 CD200 CD226 CD27 CD3D CD4 CD40LG CD74 CD9 CDC42 CDC42EP1 CDHR1 CDHR3 CDNF CDS1 CEP170B CERS6 CFAP97D2 CHI3L2 CIMAP2 CLMN CMC1 CNR2 COL6A1 CPED1 CPPED1 CRACR2B CRBN CREM CSF1R CST7 CTBP2 CTTNBP2 CX3CR1 CXADR CXCL16 CXCR1 CXCR2 DAB2 DDX17 DGKK DKK3 DMRTA1 DNAI2 DNAJB1 DOK4 DPP4 DTL DYNLT3 E2F7 EBI3 ECT2 EDA2R EEF1A1 EEF2 EFNA5 EGFL6 EGR3 ENC1 EPB41L4A EPHA1 EPHA4 EPHX4 ERBB2 ERN2 ETV7 EVL FAM110B FAM110C FAM209B FBXO2 FCGR2C FCGR3A FCMR FCN1 FCRL3 FGD4 FGFBP2 FGR FRRS1 FRY FXYD2 FYB1 FYN GAS7 GATA6 GATM GBGT1 GBP4 GFAP GHSR GIMAP4 GIMAP7 GLB1L2 GLB1L3 GLIPR1 GLIS1 GLUL GNB3 GNG2 GOLGA6L9 GOLGA7B GOLGA8A GOLGA8B GPAT3 GPER1 GPR141 GPR153 GPR25 GPR63 GSTK1 GTSE1 H1-3 H1-4 H1-5 H2AC14 H4C13 HAL HAMP HASPIN HAVCR1 HBA1 HBA2 HBB HCLS1 HGD HKDC1 HLF HMGB3 HOXA9 HOXB8 HSPA6 HSPA8 HSPE1 HTRA1 IFNL1 IFT140 IFT70A IGF1 IGFBP6 IKZF2 IL12A IL16 IL1B IL2 IL2RA IL6R IL7 IL7R IL9R INPP4B INSR ISG20 ITGA1 ITGA4 ITGAD ITGAM ITGB1 ITGB2 ITLN1 ITM2B ITM2C JAG2 JAML KCTD12 KIF19 KIF23 KIFC3 KIR2DL3 KIR2DL4 KLF4 KLF7 KLHDC9 KLHL23 KLHL4 KLRC1 KLRF1 KLRG1 KRT72 KRT73 KRT85 KRT86 L1CAM LCNL1 LGALS1 LGR6 LILRB1 LIM2 LIN7A LIPC LIPT2 LITAF LMNA LMNB1 LPAR3 LPAR6 LRFN4 LRGUK LRP1 LRP5 LYAR LYST MAGI3 MAP3K21 MCEMP1 MCM10 MEGF11 MELK MFSD2A MLC1 MPP2 MPZL3 MS4A1 MSR1 MT-CYB MT-ND1 MT-ND2 MYO1E MYO1H MYO3B NABP1 NATD1 NBL1 NCAPG NCF4 NEIL3 NFE2 NKG7 NME8 NOL3 NPDC1 NPM2 NPTXR NUDC OGN OLR1 OR4D1 OSBPL5 OTOF OXNAD1 P2RX6 P2RY12 P3H3 PAG1 PAGE5 PAK6 PARP8 PATJ PCDH1 PDGFD PDGFRB PGGHG PGLYRP2 PHLDA1 PHLDA3 PIK3R3 PIP5KL1 PJVK PLAC8 PLEK PLEKHG5 PLEKHH2 PLIN2 PLP2 PPP2R5C PRKCH PROK2 PRR5L PRRG4 PRSS23 PRSS3 PSD3 PTGDS PTPRM PYHIN1 PZP RAD51AP1 RAP1GAP2 RAPGEF5 RASGRF2 RASSF8 RBM11 RCAN3 RCBTB2 RESF1 RFPL2 RIPOR2 ROPN1L RPL3 RPLP0 RPS24 RPS26 RPS6KA2 RRAGD RTL8B RUNX2 S100A11 S100A12 S100A6 S100A8 S100A9 S1PR1 S1PR5 SAMD3 SCIN SCML4 SCN8A SCX SDC4 SELL SERPINE2 SETBP1 SETD7 SGCD SH2D1B SHISA2 SHTN1 SIGLEC8 SLAMF1 SLC16A10 SLC1A3 SLC1A7 SLC2A5 SLC40A1 SLC4A3 SLCO2B1 SLCO4C1 SNX9 SOAT2 SOX13 SPATA24 SPHK1 SPINK2 SPINT1 SPINT2 SPMIP8 SPNS2 SPP1 SPRED1 SPRY1 SPRY2 SRGAP3 STAB1 STIL SUSD3 SYCP3 SYNE1 TBC1D8B TEDDM1 TENM1 TGFBI TIMP2 TK1 TKTL1 TLCD5 TLN2 TLR3 TM4SF19 TMEM200A TMEM52B TMEM63A TMIGD3 TNNC1 TNS2 TOB1 TOP2A TPX2 TRAT1 TREM2 TRPV3 TSHZ3 TSPYL1 TTC3 UBE2F UPP1 USP43 UTS2 VANGL2 VASH1 VCAM1 VCAN VCL VIT VNN1 VSIG2 VSIG4 VWDE XPNPEP2 ZEB2 ZFP69B ZNF256 ZNF709 ZSCAN18
Column: mmc2.xlsx-WM_CD8_TRM_vs_B_CD8_TEMRA-hgnc_symbol

Genes (10): BNC2 CCL20 CCR8 CD40LG HNRNPLL IL23R ITGAD KLRC2 MAL SH2D1B
Column: mmc2.xlsx-B_CD8_TEM_vs_CD8_TEMRA-original; mmc2.xlsx-B_CD8_TEM_vs_CD8_TEMRA-ensembl_gene_id; mmc2.xlsx-B_CD8_TEM_vs_CD8_TEMRA-hgnc_symbol

Genes (238): ADAD1 ADGRG3 ADSS1 AFF3 AGAP1 AGMAT AGPAT4 AKR1C3 ALDH4A1 APOC1 AQP9 ARHGDIB ARHGEF28 ARID5B ARPC2 ATP9A AURKB B3GAT1 BEX3 BHLHE41 BIN2 BLNK BUB1B C12orf42 C1QA C1QB C1QC C3 CARD10 CARD16 CARD6 CAVIN1 CCR4 CCR8 CD200 CD28 CD36 CDHR3 CDS1 CEP170B CEP55 CERS6 CFAP97D2 CGA CHI3L2 CMC1 CNKSR2 CNR2 COL5A3 CR1 CRACR2B CREM CSF1R CST7 CTLA4 CXCR1 CXCR2 DDX17 DEPDC1 DEPDC1B DKK3 DNAI2 DNAI4 DNAJB1 DOK4 DTL E2F7 E2F8 EBI3 EEF2 EGFL6 EIF1 ENC1 ERBB2 F5 FBXO43 FCMR FCN1 FCRL3 FGFBP2 FGR FRRS1 GATM GBGT1 GBP4 GCAT GIMAP4 GIMAP7 GLB1L2 GLB1L3 GLIS1 GLUL GNB3 GPR141 GPR25 GTSE1 H1-3 H1-4 H1-5 H2AC4 HAMP HAPLN3 HBA1 HBA2 HBB HJURP HKDC1 HSPA6 HSPA8 HSPE1 IGF1 IGFBP6 IL1B IL2 IL20RB IL23R ISG20 ITGA2B ITGA4 ITGB1 ITM2C JAG2 KCTD12 KIF14 KIF19 KIF23 KIT KLF4 KLF7 KLHL4 KLRC1 KLRC2 KLRF1 KLRG1 KRT72 KRT73 KRT85 KRT86 LEF1 LGALS1 LITAF LMNB1 LPAR3 LRRC49 LRRC63 MAL MCEMP1 MELK MYH15 MYO1E MYRF NCAPG NEFL NFE2 NME8 NOS3 NPDC1 OFD1 OLR1 OXNAD1 P2RY12 PAGE5 PBK PCDH1 PHACTR2 PHLDA3 PLEK PLP2 PPBP PPP2R5C PROK2 PRSS23 PRSS3 PTGDR2 PTGDS PZP RACK1 RAD51AP1 RAP1GAP2 RESF1 RGMB RIPOR2 RPL3 RPL8 RPLP0 RPLP1 RPS6 RRM2 RTL5 S100A12 S100A8 S100A9 S1PR1 S1PR5 SCIN SELL SELP SGCD SH2D1B SIGLEC8 SKA3 SLC16A10 SLC1A3 SLC2A5 SLC4A10 SLC4A3 SLCO2B1 SMIM43 SNTB2 SOAT2 SOX13 SPP1 SRGAP3 SRGN STK33 STYK1 SUSD4 TAX1BP1 TENM1 TK1 TKTL1 TLCD5 TMEM171 TMEM52B TMIGD3 TOP2A TPX2 TRAT1 TREM2 UPP1 USP43 UTS2 VCAM1 VCAN VSIG4 YWHAB ZEB2 ZFP69B
Column: mmc2.xlsx-WM_CD8_TRM_vs_B_CD8_TEM-original; mmc2.xlsx-WM_CD8_TRM_vs_B_CD8_TEM-ensembl_gene_id

Genes (241): ADAD1 ADGRG3 ADSS1 AFF3 AGAP1 AGMAT AGPAT4 AKR1C3 ALDH4A1 APOC1 AQP9 ARHGDIB ARHGEF28 ARID5B ARPC2 ATP9A AURKB B3GAT1 BEX3 BHLHE41 BIN2 BLNK BUB1B C12orf42 C1QA C1QB C1QC C3 CARD10 CARD16 CARD6 CAVIN1 CCR4 CCR8 CD200 CD28 CD36 CDHR3 CDS1 CEP170B CEP55 CERS6 CFAP97D2 CGA CHI3L2 CMC1 CNKSR2 CNR2 COL5A3 CR1 CRACR2B CREM CSF1R CST7 CTLA4 CXCR1 CXCR2 DDX17 DEPDC1 DEPDC1B DKK3 DNAI2 DNAI4 DNAJB1 DOK4 DTL E2F7 E2F8 EBI3 EEF2 EGFL6 EIF1 ENC1 ERBB2 F5 FBXO43 FCMR FCN1 FCRL3 FGFBP2 FGR FRRS1 GATM GBGT1 GBP4 GCAT GIMAP4 GIMAP7 GLB1L2 GLB1L3 GLIS1 GLUL GNB3 GPR141 GPR25 GTSE1 H1-3 H1-4 H1-5 H2AC4 HAMP HAPLN3 HBA1 HBA2 HBB HJURP HKDC1 HSPA6 HSPA8 HSPE1 IGF1 IGFBP6 IL1B IL2 IL20RB IL23R ISG20 ITGA2B ITGA4 ITGB1 ITM2C JAG2 KCTD12 KIF14 KIF19 KIF23 KIT KLF4 KLF7 KLHL23 KLHL4 KLRC1 KLRC2 KLRF1 KLRG1 KRT72 KRT73 KRT85 KRT86 LEF1 LGALS1 LITAF LMNB1 LPAR3 LRRC49 LRRC63 MAL MCEMP1 MELK MT-CYB MYH15 MYO1E MYRF NBL1 NCAPG NEFL NFE2 NME8 NOS3 NPDC1 OFD1 OLR1 OXNAD1 P2RY12 PAGE5 PBK PCDH1 PHACTR2 PHLDA3 PLEK PLP2 PPBP PPP2R5C PROK2 PRSS23 PRSS3 PTGDR2 PTGDS PZP RACK1 RAD51AP1 RAP1GAP2 RESF1 RGMB RIPOR2 RPL3 RPL8 RPLP0 RPLP1 RPS6 RRM2 RTL5 S100A12 S100A8 S100A9 S1PR1 S1PR5 SCIN SELL SELP SGCD SH2D1B SIGLEC8 SKA3 SLC16A10 SLC1A3 SLC2A5 SLC4A10 SLC4A3 SLCO2B1 SMIM43 SNTB2 SOAT2 SOX13 SPP1 SRGAP3 SRGN STK33 STYK1 SUSD4 TAX1BP1 TENM1 TK1 TKTL1 TLCD5 TMEM171 TMEM52B TMIGD3 TOP2A TPX2 TRAT1 TREM2 UPP1 USP43 UTS2 VCAM1 VCAN VSIG4 YWHAB ZEB2 ZFP69B
Column: mmc2.xlsx-WM_CD8_TRM_vs_B_CD8_TEM-hgnc_symbol

Genes (1881): AAGAB AAMP AAR2 AASDH ABCA2 ABCB7 ABCC1 ABCC11 ABCC2 ABCE1 ABCG8 ABHD10 ABHD15 ABITRAM ABRAXAS2 ABT1 ACAA2 ACAD10 ACAD8 ACAD9 ACAT1 ACBD6 ACD ACER1 ACOT9 ACOXL ACTR6 ACY3 ADAD1 ADAM17 ADARB1 ADAT1 ADAT2 ADD1 ADGRG7 ADH6 ADIPOR1 ADISSP ADM ADM5 ADPRH ADPRM ADRM1 ADSS2 AFDN AFF1 AFG1L AFG3L2 AGBL2 AGFG1 AHCY AHCYL1 AIDA AKAP11 AKAP17A AKIRIN1 AKR1C3 AKTIP ALAS1 ALDH3A2 ALDH6A1 ALDH9A1 ALDOC ALG11 ALG3 ALKBH1 ALKBH4 ALS2 AMBRA1 AMIGO2 ANAPC10 ANGPT1 ANGPTL4 ANK3 ANKRD17 ANKRD24 ANKRD27 ANKRD37 ANKRD6 ANKS3 ANP32B ANTXR2 AP3S1 AP5B1 APBA3 APEH APH1A APLP2 APOBEC2 APOBEC3D APOL1 APOL6 AQP11 AQR ARAP1 AREL1 ARF3 ARF4 ARFGEF1 ARFRP1 ARHGAP44 ARHGEF19 ARHGEF2 ARID5A ARK2N ARL13B ARL3 ARMC2 ARMC7 ARMCX1 ARMCX3 ARNT ARRDC4 ARSA ARSG ARSK ASAH1 ASAP1 ASB1 ASCC1 ASL ASMTL ASPH ASPSCR1 ASXL1 ASXL2 ATAD1 ATAD2 ATAD2B ATG2B ATG4C ATG4D ATN1 ATP13A3 ATP1A2 ATP2A2 ATP5PB ATP6AP1 ATP6V0B ATP6V0E2 ATP6V1E1 ATP6V1H ATPAF2 ATR ATXN3 AUH AVIL AXIN1 B3GNT7 B4GALT3 B4GALT5 BABAM1 BACC1 BAD BAG3 BAHD1 BAMBI BAP1 BARD1 BAZ2A BBIP1 BBLN BBS4 BCL10 BCL2L12 BCL7B BCL9 BEGAIN BET1L BEX2 BEX4 BHLHE41 BLTP1 BLTP3B BMP8A BNIP2 BNIP3 BRAF BRMS1 BSDC1 BTBD8 BTBD9 BUB1 BUD23 BZW2 C10orf88 C11orf24 C12orf57 C12orf76 C15orf40 C18orf21 C19orf12 C19orf18 C1GALT1 C1QA C1orf162 C1orf52 C22orf15 C2orf92 C3 C3orf38 C3orf49 C3orf62 C5orf15 C5orf24 C5orf58 C9orf85 CA13 CACUL1 CAD CALCOCO1 CALHM2 CALM3 CALU CAMKK2 CAPN3 CAPN8 CAPNS1 CAPRIN2 CAPS CAPZA1 CAPZA2 CARD19 CARHSP1 CARNMT1 CARS1 CASK CASP7 CAT CAV1 CBFA2T2 CBFB CBL CCDC112 CCDC124 CCDC127 CCDC14 CCDC22 CCDC24 CCDC28B CCDC47 CCDC69 CCDC85B CCDC86 CCDC91 CCDC97 CCL20 CCNC CCNT1 CCR5 CCS CCSAP CCT5 CCT6B CCZ1B CD180 CD200R1 CD300A CD4 CD5 CD59 CD8A CD8B CD8B2 CD9 CDC23 CDC37L1 CDC40 CDC42EP3 CDIN1 CDK19 CDK5R1 CDK7 CDKAL1 CDKL5 CDNF CDS1 CDS2 CEACAM19 CEBPD CENPE CENPF CENPK CENPV CEP120 CEP126 CEP152 CEP192 CEP290 CEP57L1 CEP68 CEP78 CEP85 CEP89 CERS4 CES4A CETN3 CFAP20 CFAP36 CFAP53 CFAP57 CGAS CHCHD1 CHCHD3 CHCHD5 CHD6 CHI3L1 CHIC1 CHIC2 CHLSN CHMP4B CHUK CIC CITED2 CLCN2 CLCN7 CLIC5 CLK3 CLMP CLOCK CLTC CNEP1R1 CNOT1 CNOT4 CNPY4 CNTF COA3 COA8 COG2 COG7 COL5A1 COPB2 COPG1 COPS7B COQ5 COQ6 COQ9 CORO1C COX11 COX7A2L COXFA4L3 CPED1 CPLANE1 CPNE5 CPPED1 CPSF2 CPSF6 CRAT CRIM1 CRTAM CRTC2 CRTC3 CRYGN CRYL1 CSF1 CSGALNACT1 CSGALNACT2 CSKMT CSNK1A1 CSNK2A1 CSNK2A3 CSPP1 CSRNP1 CSTF1 CSTF2 CTC1 CTLA4 CTPS1 CTSA CTSB CTSD CUL2 CUL3 CUL4B CUL5 CUTC CXXC1 CXorf38 CXorf58 CYB561D1 CYB561D2 CYB5A CYB5B CYB5R1 CYP2E1 CYREN CYTH2 DAP3 DAPP1 DBNDD2 DCAF1 DCAF10 DCAF12 DCAF16 DCAF4 DCAF7 DCAKD DCBLD1 DCLRE1C DCTN4 DCUN1D1 DCUN1D4 DCUN1D5 DDB1 DDX10 DDX20 DDX28 DDX52 DDX56 DDX59 DEDD2 DEF6 DEF8 DEGS1 DENND2C DENND6A DGKE DGKQ DHCR7 DHPS DHRS12 DHRSX DHX30 DIAPH1 DICER1 DIDO1 DIPK1A DMAC1 DMAC2 DMAC2L DMXL1 DNAAF2 DNAH6 DNAI2 DNAJB11 DNAJB2 DNAJC13 DNAJC16 DNAJC21 DNAJC27 DNAJC4 DNASE2 DNM1L DNTTIP1 DOC2A DOCK9 DPH2 DPH3 DPH5 DPH7 DPP4 DPP9 DR1 DSC2 DTD1 DTHD1 DTWD1 DTX3L DUS3L DUSP7 DVL3 DYRK2 DZIP1 E2F6 EBLN2 ECI2 ECSIT EDC3 EDEM3 EEIG1 EEIG2 EFCAB13 EFL1 EFTUD2 EHBP1 EHD3 EHD4 EIF1AY EIF2B1 EIF2B4 EIF2S1 EIF3L EIF4EBP1 EIF4H EIF5B EIF6 ELF4 ELK3 ELMOD3 ELOA ELOVL6 EMC1 EMC7 EML3 EMSY ENKUR ENO3 ENOSF1 ENTPD6 ENTR1 EP400 EPB41L5 EPC2 EPHX1 EPRS1 EPS15L1 ERC1 ERCC3 ERGIC3 ERI3 ERMP1 ESYT2 ETAA1 ETFBKMT ETFDH EVI2B EXD2 EXO5 EXOC2 EXOC3 EXOC4 EXTL2 F2RL1 FABP1 FAF1 FAM114A2 FAM120C FAM131A FAM151B FAM168B FAM177B FAM184A FAM20A FAM221A FAM222B FAM228B FAM241B FAM24B FAM78A FANCM FARS2 FARSA FAS FASTK FASTKD4 FBXO11 FBXO28 FBXO3 FBXO31 FBXO34 FBXO42 FBXO45 FBXO6 FCER1G FCGR1A FCHSD1 FDX1 FDX2 FEN1 FER FGD2 FICD FIP1L1 FIZ1 FKBP1A FKRP FKTN FLG FLI1 FLT1 FLVCR1 FLYWCH1 FMR1 FNDC11 FNDC3B FOCAD FOSL1 FOSL2 FOXJ2 FOXK2 FOXN3 FRMD8 FRRS1 FUNDC1 FUNDC2 FUOM FXN G0S2 G3BP1 G6PD GABPB2 GAK GALNT2 GALNT6 GALNT7 GANC GAR1 GAS2 GATA3 GATAD2A GATC GATD1 GCC1 GCFC2 GCNA GCNT1 GDAP2 GDPD5 GEMIN5 GEMIN8 GFI1 GFM1 GGCX GIMAP1 GIMAP2 GIMAP5 GIMAP6 GIN1 GINM1 GK5 GLS2 GMEB1 GMIP GML GNB1 GNG7 GNL3 GNPDA2 GNS GOLGA3 GOLGA5 GOLGA7 GOLGB1 GOLM2 GOLPH3L GOLT1B GOPC GORASP2 GPALPP1 GPAM GPAT3 GPATCH1 GPATCH11 GPATCH2L GPD1L GPHN GPHRB GPKOW GPR107 GPR171 GPR174 GPR180 GPRASP1 GPS1 GPX8 GRHL3 GRIPAP1 GRK4 GRN GRPEL1 GRSF1 GSDME GSPT1 GSTCD GSTO1 GTF2F1 GTF2H1 GTF2H3 GTPBP4 GTSE1 GUF1 GYG1 GZF1 H1-4 H1-5 H2AC11 H2AC20 H2BC12 H2BC14 H2BC7 H3C1 H3C6 H4C12 H4C2 HABP4 HARS2 HAUS8 HAVCR2 HCFC1R1 HCFC2 HDAC7 HDC HDGFL3 HDLBP HECA HELQ HERC4 HIBADH HIF1AN HIGD1B HINFP HINT3 HIRA HIVEP2 HIVEP3 HLA-DMA HLA-DRB1 HLA-DRB5 HLF HMGCL HMGXB3 HNRNPA3 HNRNPAB HOXB2 HPCAL1 HPF1 HPRT1 HSD17B12 HSD17B4 HSPA13 HSPBP1 HTATIP2 HTR2B HUS1 HYCC1 IARS2 ICAM2 IDH3G IFNAR1 IFRD2 IFT57 IFTAP IGBP1 IGHMBP2 IL15 IL17RA IL23A IL23R ILF3 IMPDH2 INO80C INPP5B INPP5F INSIG2 INSL3 INSR INTS14 INTS8 IP6K1 IPO5 IPO8 IPO9 IQCC IRAK1 IREB2 IRF2 ISCA2 ISY1 ITCH ITM2B ITPKC ITSN2 IVD JADE2 JAGN1 JMY JPT2 JRKL KANK2 KANSL1L KARS1 KATNIP KCNMB3 KDELR1 KDM2A KDM2B KDM4B KDM5C KDM6A KDM7A KDM8 KIAA0319L KIAA0586 KIAA0825 KIAA1671 KIF20B KIF5B KIZ KLF4 KLHDC1 KLHDC3 KLHL12 KLHL18 KLHL24 KLHL27 KLHL32 KLHL42 KLHL6 KLHL7 KLRC1 KLRC2 KLRC4 KLRD1 KLRG1 KMT5C KNSTRN KPNA3 KPNA4 KRT81 LAMTOR1 LAMTOR3 LAMTOR4 LANCL1 LAP3 LARP1B LBR LCTL LDB1 LEF1 LEMD2 LEO1 LEPROT LGALS3BP LGMN LIMK2 LIN37 LIPC LPCAT4 LPP LRBA LRIG2 LRP1 LRR1 LRRC7 LRRC8C LSM5 LSS LTAP1 LTBP3 LTBR LTN1 LYRM2 LYSMD3 LZTR1 MACIR MACROH2A2 MAD2L1 MAD2L2 MADD MAGEH1 MAN1B1 MAN2A1 MANEA MAP2K3 MAP2K6 MAP3K2 MAP3K21 MAP3K3 MAP3K5 MAP3K6 MAP3K7 MAP4K4 MAPK1 MAPK14 MAPK8 MAPKAPK2 MAPKAPK3 MAPKBP1 MAPRE1 MARCHF1 MARCHF3 MARCHF9 MARK2 MARS2 MAST2 MASTL MATCAP2 MATK MATR3 MAVS MBD4 MBIP MBTD1 MCEE MCF2 MCM4 MCMDC2 MCOLN2 MCPH1 MCTP1 MCUB MED1 MED11 MED19 MED20 MED26 MED4 MEF2D MEGF9 MEI1 MEMO1 METTL4 METTL8 MEX3C MFF MFN2 MFNG MGME1 MICAL2 MICOS13 MICU1 MID1IP1 MIER3 MIGA1 MINK1 MITD1 MKNK2 MKRN2 MLYCD MMS22L MOB3A MOB3C MOB4 MOCS3 MPC1 MPC2 MPRIP MRC1 MRFAP1 MRNIP MRPL10 MRPL14 MRPL15 MRPL20 MRPL3 MRPL30 MRPL34 MRPL4 MRPL43 MRPL52 MRPS22 MRPS23 MRPS27 MRPS30 MRPS33 MRS2 MSH2 MSLN MT2A MTF2 MTFR1L MTHFD1L MTIF2 MTLN MTMR1 MTMR3 MTMR4 MTMR6 MTOR MTRF1L MTRR MTX2 MUTYH MVB12B MXD1 MXD3 MXI1 MYL5 MYO15A MYO1G MYO6 MYO9A MYOM3 MYSM1 MZF1 N4BP1 NAA38 NAA80 NAAA NACA NADK NADK2 NAP1L2 NAP1L5 NAPB NARS2 NAT1 NAT9 NAXE NBDY NBPF10 NBR1 NCAPD2 NCAPH2 NCEH1 NCKAP1L NCOA3 NCOA5 NCOR2 NCSTN NDC1 NDUFAF1 NDUFAF6 NDUFB10 NDUFB5 NDUFB6 NDUFB9 NDUFS6 NDUFV2 NEB NEDD1 NEDD4 NEMF NENF NEU3 NF1 NF2 NFAT5 NFE2L1 NFE2L3 NFKB2 NFRKB NFS1 NFU1 NHLRC3 NIPSNAP3A NIT2 NKIRAS1 NLRC3 NME7 NMRAL1 NOAZFP NOD1 NOD2 NOL10 NOL11 NONO NOPCHAP1 NPC2 NPIPB6 NPIPB8 NR1D2 NR2C2AP NR3C1 NR4A3 NRIP1 NRP2 NSFL1C NSMCE1 NTAQ1 NTNG2 NUDT12 NUDT4 NUDT9 NUMB NUP133 NUP188 NUP214 NUTF2 NXF1 NXPE3 OAS1 OAZ2 OBSCN ODR4 OLA1 OPN3 OPTN OR10P1 ORM2 OSBP OSBPL7 OSBPL9 OSGEP OTUD5 OXA1L OXCT1 P2RY12 P2RY13 P3H2 P4HTM PABIR3 PABPC1L PABPN1 PAICS PALB2 PALD1 PALM2AKAP2 PALS2 PAM PANK2 PANK3 PAQR8 PARP3 PASK PAXIP1 PBX3 PBXIP1 PCCA PCDH18 PCED1B PCIF1 PCMT1 PCMTD1 PCYOX1L PDCD11 PDCD2 PDCL3 PDE2A PDE4DIP PDE6C PDE8A PDHB PDIA5 PDIK1L PDK4 PDLIM2 PDLIM5 PDPK1 PDPR PDS5A PDZD2 PECR PEX10 PEX12 PEX19 PEX39 PFKL PGBD1 PGM1 PGM2L1 PGRMC1 PGS1 PHACTR4 PHAX PHC2 PHF10 PHF14 PHKG1 PHLDB2 PHTF2 PI4K2B PIAS3 PIAS4 PIBF1 PID1 PIDD1 PIGA PIGB PIGS PIGU PIGV PIK3C3 PIK3CD PJA1 PJVK PKMYT1 PKP4 PLAAT3 PLAC8 PLAG1 PLCB2 PLCH2 PLCXD2 PLEK PLEKHA3 PLEKHB1 PLK2 PLK3 PLXNA3 PML PMM1 PNMA1 PNO1 PNPLA7 PNPLA8 PNPT1 POC1B POFUT3 POLD2 POLD3 POLE3 POLL POLR1F POLR2C POLR3A POLR3D POLR3E POM121C POP4 POT1 POU2F1 PP2D1 PPA1 PPARD PPCS PPIL1 PPIL2 PPIP5K2 PPM1B PPM1G PPP1R12B PPP1R3B PPP1R3E PPP2R5B PPP3CA PPP4R2 PQBP1 PRAG1 PREB PRIM2 PRKG2 PRKRIP1 PRMT3 PRMT7 PRMT9 PRPSAP1 PRSS3 PSEN2 PSMB2 PSMC1 PSMC5 PSMD14 PSMD2 PSMD9 PSMG2 PSRC1 PTAR1 PTGR3 PTOV1 PTP4A2 PTPMT1 PTPN11 PTPN13 PTRHD1 PUM2 PUS3 PWWP2A PXMP4 PYGB QRSL1 QSER1 R3HDM1 RAB11A RAB11B RAB22A RAB24 RAB27A RAB27B RAB28 RAB35 RAB3D RAB5A RAB5B RAB5C RAB6A RABGAP1L RABIF RAD1 RAD51 RAD51B RALA RANBP9 RAP1B RAP1GDS1 RAP2A RAP2C RAPGEF2 RAPGEF6 RASGRP1 RASGRP3 RASSF2 RB1CC1 RBBP5 RBBP8 RBCK1 RBM12 RBM14 RBM33 RBM38 RBM7 RBSN RCBTB2 RCC1 RCL1 RCOR1 RDH10 RECK REEP6 RELL1 REXO2 RFFL RFK RFPL2 RFX2 RFX3 RFX4 RFX7 RHBDD3 RILPL2 RIOK2 RIOX2 RIPK2 RLIG1 RLN1 RMDN1 RMDN3 RMND1 RNASEK RNF121 RNF139 RNF144A RNF34 RNF38 RNF6 RNF7 RNFT1 ROBO3 RPAP3 RPF1 RPF2 RPGRIP1L RPL26L1 RPS6KB1 RPS6KC1 RPUSD3 RRAGB RRP8 RSKR RSPRY1 RSRC1 RSU1 RTN3 RTN4 RTRAF RUSC1 RUSF1 RUVBL1 RWDD2A RYK S1PR2 SAAL1 SAE1 SAP130 SARNP SCART1 SCIN SCMH1 SCML4 SCO1 SCOC SDAD1 SDC2 SDE2 SDF2 SDF2L1 SDHB SDHC SDR42E1 SEC14L2 SEC22B SEC24C SEC24D SEC61A1 SECISBP2L SELENOH SELENOI SELENOM SELENOO SEMA4A SEPHS1 SERPINB1 SERPINE1 SERTAD1 SERTAD3 SETD1B SETD3 SETD4 SETD7 SF3A1 SF3B4 SFXN3 SGCE SGF29 SGTB SH2B3 SH2D1A SH3GLB2 SH3PXD2A SHISA2 SHISA5 SHLD1 SHPRH SIGLEC8 SIK2 SIK3 SIN3B SINHCAF SIRT1 SIRT3 SIRT5 SIRT6 SIVA1 SKP2 SLAIN1 SLAMF1 SLC10A7 SLC11A2 SLC12A4 SLC16A13 SLC16A6 SLC17A5 SLC17A9 SLC25A12 SLC25A13 SLC25A19 SLC25A28 SLC25A38 SLC25A39 SLC25A4 SLC25A44 SLC25A51 SLC25A53 SLC26A11 SLC26A2 SLC26A6 SLC2A1 SLC30A9 SLC35A2 SLC35F5 SLC37A3 SLC38A10 SLC39A5 SLC39A6 SLC39A9 SLC3A1 SLC41A2 SLC44A1 SLC4A10 SLC4A11 SLC66A2 SLC67A2 SLC7A6OS SLFN11 SLMAP SLTM SLX4IP SMAD2 SMARCA2 SMARCD1 SMARCE1 SMC4 SMIM10 SMIM29 SMIM3 SMIM5 SMIM8 SMTN SMYD2 SMYD3 SNAP29 SNAPC1 SNAPC5 SND1 SNRNP35 SNTB1 SNUPN SNX4 SOAT2 SOCS2 SOCS5 SORBS2 SOWAHD SP1 SP2 SP4 SPAG7 SPATA13 SPATA33 SPATA6L SPEN SPINK4 SPINT2 SPPL3 SPRYD4 SPTSSA SRBD1 SREBF1 SREK1 SRPK1 SRRD SRSF2 SRSF8 SS18L1 SSC4D SSR2 SSR3 ST8SIA4 STARD3 STAT5A STAT5B STAU1 STK25 STK26 STK38L STK39 STPG1 STRADA STT3A STX12 STX4 STXBP2 STXBP5 SUCLG1 SUDS3 SUMF1 SUMO4 SUN1 SUPV3L1 SUSD6 SUZ12 SV2C SVIL SWI5 SWSAP1 SYCP2 SYNGR2 SYNPO2 SYPL1 TAB2 TAF10 TAF12 TAF1C TAF2 TAF8 TAF9B TANC2 TAP2 TARBP1 TARS1 TARS2 TATDN1 TBC1D14 TBC1D32 TBC1D3L TBC1D8B TBX19 TBXAS1 TCAIM TCEANC TCF3 TCTA TDP1 TDP2 TELO2 TERF2 TES TFB1M TFIP11 TGDS TGFBR1 TGFBRAP1 TGIF1 TGS1 THADA THAP1 THAP6 THEMIS2 THOC3 THUMPD3 TIAL1 TIFA TIGD3 TIGIT TIMM21 TIMM23 TIMM44 TIMM8B TIMMDC1 TIPE1 TIPRL TKT TM2D2 TM9SF4 TMC6 TMCO6 TMED10 TMED2 TMEM106B TMEM106C TMEM116 TMEM128 TMEM131L TMEM138 TMEM140 TMEM161B TMEM167B TMEM170B TMEM175 TMEM187 TMEM205 TMEM208 TMEM219 TMEM225B TMEM243 TMEM254 TMEM267 TMEM39A TMEM39B TMEM80 TMEM9B TMOD2 TMPPE TMTC2 TMTC3 TMX1 TMX4 TNFAIP1 TNFAIP3 TNFRSF10B TNFRSF11B TNFRSF1A TNFRSF1B TNKS2 TNPO1 TNRC18 TNRC6A TOM1 TOPBP1 TOR1A TOR1B TOR3A TOX TP53BP2 TP53INP1 TPCN1 TPM2 TRAF1 TRAFD1 TRAP1 TRAPPC9 TRIB1 TRIM21 TRIM25 TRIM33 TRIM4 TRIM59 TRIP4 TRMT1L TRMT2B TRMT6 TRMT61B TRNT1 TRPC4AP TRPT1 TRUB2 TSACC TSC22D1 TSEN2 TSLIG2 TSLIG3A TSPOAP1 TSSC4 TTC28 TTC32 TTC33 TTC38 TUBB6 TUBD1 TUBG1 TUSC2 TVP23B TXN2 TXNL1 TXNRD1 TXNRD2 TYROBP UBA2 UBA5 UBA7 UBAC2 UBALD2 UBASH3B UBE2D1 UBE2D2 UBE2Q2 UBE2Z UBE4B UBLCP1 UBN1 UBXN2B UBXN6 UCHL3 UCKL1 UGCG UGGT1 UHMK1 UIMC1 ULK3 UNC119B UNC45A UNG UPF3A UQCC1 UQCC2 UQCC4 UROD USF1 USF2 USF3 USP20 USP37 USP40 USP42 UTP15 UTP6 VAMP1 VAMP5 VANGL1 VAPB VBP1 VCPKMT VILL VIRMA VKORC1L1 VMA22 VNN2 VPS26C VPS33A VPS33B VPS36 VPS37A VPS4A VPS54 VRK1 VTI1B WASL WDFY1 WDR1 WDR13 WDR33 WDR36 WDR37 WDR41 WDR53 WDR59 WDR6 WDR64 WDR82 WHAMM WHRN WIPF2 WIPI2 WIZ WRAP73 WWC2 WWC3 WWP1 XBP1 XPR1 XRCC4 XTBD1 YARS1 YBEY YEATS4 YIPF2 YIPF4 YKT6 YLPM1 YTHDF2 YTHDF3 ZBED2 ZBTB11 ZBTB14 ZBTB16 ZBTB17 ZBTB44 ZBTB45 ZBTB48 ZBTB7A ZC3HC1 ZCCHC10 ZCCHC17 ZCCHC18 ZCCHC4 ZCCHC9 ZCRB1 ZCWPW1 ZDHHC3 ZDHHC4 ZDHHC5 ZEB1 ZFP1 ZFP14 ZFP90 ZFY ZFYVE1 ZFYVE21 ZFYVE27 ZHX2 ZKSCAN2 ZMAT1 ZMAT5 ZMYM3 ZMYM4 ZMYND10 ZMYND8 ZNF133 ZNF14 ZNF143 ZNF146 ZNF154 ZNF181 ZNF182 ZNF184 ZNF189 ZNF256 ZNF26 ZNF260 ZNF274 ZNF281 ZNF319 ZNF32 ZNF322 ZNF324B ZNF33B ZNF34 ZNF345 ZNF354C ZNF407 ZNF410 ZNF417 ZNF432 ZNF433 ZNF439 ZNF440 ZNF468 ZNF487 ZNF511 ZNF513 ZNF518A ZNF518B ZNF529 ZNF548 ZNF557 ZNF563 ZNF574 ZNF585A ZNF585B ZNF587B ZNF598 ZNF609 ZNF620 ZNF622 ZNF655 ZNF658 ZNF66 ZNF664 ZNF678 ZNF680 ZNF683 ZNF692 ZNF701 ZNF714 ZNF736 ZNF737 ZNF75D ZNF770 ZNF776 ZNF792 ZNF805 ZNF852 ZNF875 ZNRD2 ZPR1 ZRANB1 ZSCAN10 ZSCAN16 ZSCAN25 ZSCAN29 ZSWIM6
Column: mmc2.xlsx-GM_CD4_TRM_vs_CD8_TRM-original; mmc2.xlsx-GM_CD4_TRM_vs_CD8_TRM-ensembl_gene_id

Paper: PMC9804143 (part 3 of 7)
